Paper: PMC13479852
Source: Rummagene, which extracts columns of genes from supplementary tables. Genes are given as human symbols even where the study used another organism, and not in the table's order.

Column: ADVS-9999-e76979-s002.xlsx-RNA-seq-Cuttag-PANoptosis_Gene-RNA-seq-Cuttag-PANoptosis_Gene
Genes (1533): AAMP, AAR2, ABAT, ABCA13, ABCA3, ABCB7, ABCD3, ABHD13, ABHD14B, ABHD17C, ABHD2, ABHD3, ABI1, ABT1, ABTB2, ACAD11, ACAD9, ACADM, ACADS, ACADVL, ACAT1, ACE, ACKR3, ACO1, ACO2, ACOT9, ACP1, ACSS1, ACTL6A, ACTR10, ACTR2, ACTR3, ACVR1B, ACY3, ACYP2, ADAM9, ADAMTS4, ADAMTS6, ADAR, ADAT2, ADGRG1, ADIPOR1, ADORA2A, ADORA2B, ADPRM, ADRM1, AFTPH, AGA, AGAP1, AGPS, AHCYL1, AIG1, AKAP9, AKR1A1, AKT1, ALDH5A1, ALDH6A1, ALDH7A1, ALDOB, ALKBH5, ALYREF, AMFR, AMIGO3, AMPD3, ANGPTL4, ANGPTL6, ANGPTL8, ANKLE2, ANKRD1, ANKRD28, ANP32A, ANP32B, ANP32E, ANXA13, ANXA7, AP1AR, AP2M1, APH1A, APH1B, APOO, APOOL, AQR, ARCN1, ARF1, ARF3, ARF4, ARGLU1, ARHGAP21, ARHGAP26, ARHGEF37, ARIH2, ARL1, ARL6IP1, ARL8B, ARMC12, ARPC2, ARPC3, ARPC4, ARPC5, ARSB, AS3MT, ASAH1, ASAP2, ASB4, ASB8, ASCC1, ASPA, ASPSCR1, ASS1, ATAD1, ATF1, ATG13, ATG14, ATG2B, ATP11A, ATP1A1, ATP1B1, ATP5F1A, ATP5F1B, ATP5MC2, ATP5PB, ATP6AP1, ATP6AP2, ATP6V0A4, ATP6V0C, ATP6V0E1, ATP6V1A, ATP6V1B2, ATP6V1D, ATP6V1E1, ATP6V1H, ATRNL1, ATXN1L, AUH, AZI2, B4GALT1, BATF, BATF3, BBC3, BBX, BCAP29, BCAP31, BCCIP, BCL10, BCL2L1, BDKRB2, BET1L, BEX2, BEX3, BMP1, BNIP3L, BORCS6, BPHL, BPNT1, BPNT2, BRAP, BRD4, BRI3, BRIX1, BSDC1, BTD, BTF3L4, BTG1, BUD31, BZW1, C12orf57, C1D, C1GALT1C1, C1QTNF12, C1QTNF9, CAB39, CACUL1, CADM4, CAMK2N1, CANX, CAP2, CARD14, CASP7, CASP8AP2, CASZ1, CBR4, CBX2, CCAR2, CCDC120, CCDC25, CCDC47, CCL28, CCNC, CCND3, CCNDBP1, CCNG2, CCNK, CCNY, CCT2, CCT3, CCT5, CCT6A, CCZ1, CD151, CD164, CD300LG, CD47, CD63, CD93, CDA, CDADC1, CDC14B, CDC42, CDC42SE1, CDC42SE2, CDC50A, CDC73, CDHR2, CDK16, CDKN1A, CDKN1C, CDKN2D, CDR2, CELSR2, CEMIP2, CENPB, CENPQ, CENPV, CEP170B, CETN3, CFAP298, CFL2, CGGBP1, CGNL1, CHAMP1, CHCHD2, CHD7, CHERP, CHMP1A, CHMP3, CHMP4B, CHPF2, CHPT1, CHST11, CHST13, CIAO2A, CIAPIN1, CIC, CIDEB, CIRBP, CISD1, CISD2, CITED4, CKS2, CLCN3, CLCN5, CLDN12, CLDN2, CLIC4, CLN5, CLN6, CLPX, CLTA, CLTB, CLTRN, CLYBL, CMAS, CMPK1, CMTM6, CNBP, CNDP1, CNEP1R1, CNIH1, CNIH4, CNKSR1, CNOT11, CNOT12, COASY, COL13A1, COL5A3, COMMD2, COMMD3, COPB2, COPS5, COPS6, COPS8, COPZ1, COQ8A, COX18, COX20, COX4I2, COX5A, CPQ, CPT1A, CR1L, CREB3, CREBRF, CRLF2, CROT, CRTAM, CRTC2, CRYL1, CRYZ, CSNK1A1, CSNK1G3, CSRP1, CSTB, CT55, CTDP1, CTH, CTNND1, CTPS1, CTSB, CTSC, CTSD, CTSF, CTSH, CTXN3, CUL2, CUL3, CUL4B, CUX1, CWC15, CYB561, CYB5B, CYB5R4, CYCS, CYP4B1, CYP7B1, CYSTM1, DAB2, DACT2, DAD1, DARS1, DAZAP2, DBN1, DBR1, DCAF10, DCP2, DCUN1D5, DDA1, DDAH1, DDB1, DDI2, DDR1, DDX1, DDX24, DDX5, DDX54, DECR1, DEDD2, DEF8, DEFB1, DEGS2, DEK, DENND10, DEPP1, DEPTOR, DERA, DGKH, DHCR24, DHDDS, DHRS1, DHRS4, DHX40, DIDO1, DLAT, DLD, DNAJA1, DNAJA3, DNAJB12, DNAJB6, DNAJC13, DNAJC21, DNAJC22, DNAJC3, DPY30, DRAM2, DSTN, DTX3L, DUSP28, DYNC1H1, DYNC1I2, DYNC1LI1, DYNC2LI1, DYNLT3, E2F5, EBAG9, ECHS1, EDN1, EEF1A1, EEF2, EFCAB14, EFNA1, EGFL6, EI24, EIF1, EIF1AD, EIF1AX, EIF2A, EIF2AK1, EIF2AK2, EIF2B2, EIF2S2, EIF3B, EIF3I, EIF3M, EIF4A2, EIF4A3, EIF4B, EIF4G1, EIF4G2, EIF4H, EIF5A, EIF6, ELK4, ELOVL7, ELP5, EMB, EMC1, EMC10, EMC4, EMC6, EMC7, EMP1, ENDOG, ENO1, ENPP2, ENPP4, ENPP5, ENPP6, ENTPD5, EPB41, EPC2, EPDR1, EPOP, ERBB3, ERBIN, ERGIC1, ERH, ERLEC1, ERO1A, ESAM, ESD, ESF1, ETAA1, ETFA, ETFRF1, ETHE1, ETV6, EVA1A, EXOC6, F13B, F8A1, FAM151A, FAM151B, FAM174A, FAM32A, FAM43A, FAM53C, FAM76A, FAR1, FBP1, FBRSL1, FBXL15, FBXL3, FBXL4, FBXO22, FBXO33, FBXO38, FBXO8, FBXW2, FCF1, FCGR2B, FEM1C, FGF18, FGF21, FGFBP1, FHIP1B, FHIT, FIZ1, FJX1, FKBP11, FKBP1A, FKBP5, FLNB, FLOT1, FLOT2, FLVCR1, FMNL2, FMR1, FNDC3A, FNDC3B, FOXJ3, FOXO1, FOXO3, FRAT2, FTL, FTO, FUCA1, FUCA2, FUNDC2, FURIN, FUS, FUT8, FXYD7, FYRD1, FZD5, G6PC1, GABARAPL2, GABPB1, GAK, GALC, GALK2, GALNT1, GALNT11, GALNT18, GBE1, GBP7, GCLM, GDE1, GDI2, GET3, GFM1, GGACT, GGH, GHITM, GHR, GINM1, GIPC2, GK, GLE1, GLIPR2, GLRX5, GLUD1, GLUL, GMDS, GMPS, GNA13, GNG12, GNL3L, GNS, GOLGA5, GOLPH3, GOSR1, GPALPP1, GPC1, GPC4, GPD1L, GPM6A, GPS1, GPX1, GPX6, GRB14, GRHPR, GRINA, GRPEL1, GRPEL2, GRSF1, GSDME, GSR, GSTT2, GTF3C3, GUK1, H2AZ1, H2BC4, HACL2, HADH, HADHB, HARS1, HAT1, HAVCR1, HAX1, HDAC4, HECA, HECTD1, HELB, HERC3, HERPUD1, HERPUD2, HESX1, HIBADH, HIGD2A, HIP1R, HIPK3, HIVEP1, HMBS, HMGA1, HMGB1, HMGB2, HMGB3, HMGN1, HMGN2, HMGN5, HNRNPA2B1, HNRNPAB, HNRNPH2, HNRNPL, HNRNPM, HPCAL1, HPCAL4, HPN, HPRT1, HPS3, HS6ST1, HSD17B7, HSP90AB1, HSPA9, HSPB1, HSPBP1, HTRA1, HYAL1, IAH1, IBTK, IDH3B, IER3IP1, IFI30, IFI35, IFI44, IFITM3, IGBP1, IGF1R, IKBKB, IL13RA1, IL19, IL34, IL6ST, ILF2, ILRUN, ING3, INO80C, INPP5A, INPP5B, INSIG1, INSL3, INTS2, IPMK, IPO5, IREB2, IRF2BPL, IRF9, ISCA1, ISCU, ISG20, ITCH, ITGAV, ITGB6, ITGB8, ITM2B, ITPR1, IVNS1ABP, JAK1, JAK2, JUP, KARS1, KAT7, KCNAB3, KCNJ15, KCNQ1, KCTD12, KCTD17, KDM1A, KIF23, KL, KLF11, KLF13, KLF9, KLHL24, KRI1, L2HGDH, LACTB, LAD1, LAMP1, LAMP2, LANCL2, LAP3, LAPTM4A, LARP1B, LARP4, LCLAT1, LDHB, LDHD, LEMD3, LEPROT, LGALS8, LGMN, LGR4, LIAS, LIN52, LMAN2, LMBR1L, LMBRD2, LNPEP, LONP1, LPCAT3, LRATD2, LRIF1, LRP10, LRP11, LRP6, LRRC19, LRRC28, LRRC58, LRRC59, LRRC8A, LRRC8B, LTBR, LTV1, LY6S, LYN, LYPLA1, LYSET, LYSMD3, M6PR, MAD2L2, MAF1, MAFG, MAML1, MAMSTR, MAN2B2, MANBAL, MAP1LC3A, MAP1LC3B, MAP2K1, MAP3K1, MAP4K4, MAPK13, MAPK4, MAPKAPK2, MARCHF5, MARCHF6, MARCHF8, MARCKSL1, MARK3, MAST3, MAT2B, MAX, MB21D2, MBD1, MBD2, MBOAT1, MBOAT7, MCCC1, MCCC2, MCFD2, MCL1, MCOLN1, MCRS1, MCUR1, MDH1, ME1, MED10, MED13, MED13L, MED14, MED28, MED30, MED7, MEP1A, METAP1, METTL9, MFSD1, MGAT4B, MGRN1, MIA2, MID2, MINDY3, MINPP1, MKLN1, MKNK2, MKRN1, MLF2, MLX, MMADHC, MME, MMGT1, MMUT, MNT, MOB1B, MOCOS, MORC4, MORF4L1, MPC1, MPDU1, MPPED1, MPV17L2, MRPL3, MRPL32, MRPL37, MRPL39, MRPL4, MRPL44, MRPL9, MRPS10, MRPS12, MRPS18A, MRPS18B, MRPS23, MRPS31, MRPS34, MRPS9, MSI2, MSRA, MSRB1, MT-CO1, MT-ND1, MT-ND2, MT-ND4L, MT-ND5, MT-ND6, MTCH1, MTDH, MTFR1L, MTHFD1, MTX2, MVP, MYD88, MYH14, MYH9, MYLIP, MYO1E, MYO5B, MYO6, MYOM2, N4BP1, NAA20, NAA50, NAA80, NAB1, NACC1, NAF1, NAMPT, NAP1L1, NARS1, NAT10, NAT2, NCEH1, NCOA7, NCSTN, NDFIP1, NDFIP2, NDOR1, NDRG1, NDST1, NDST2, NDUFB6, NDUFC2, NDUFS1, NDUFS2, NDUFS3, NECAP2, NECTIN1, NECTIN4, NEDD9, NEU1, NFE2L2, NFKBIB, NFS1, NGDN, NINJ1, NIPSNAP2, NKAPD1, NMB, NMI, NOL6, NOM1, NOXO1, NPC2, NPHP3, NPLOC4, NPM1, NPTN, NQO1, NR1H2, NREP, NSMCE3, NSMCE4A, NT5DC1, NUB1, NUBPL, NUCKS1, NUDC, NUDCD2, NUP214, NUP50, NUS1, NUSAP1, OAZ1, OBP2A, OCLN, OGFR, OPA1, OPLAH, OPN3, ORMDL1, ORMDL2, OS9, OSBPL10, OSBPL9, OSER1, OSMR, OSTF1, OTUB1, P2RY2, P3H2, PAFAH1B1, PAICS, PAK1IP1, PAM, PANK3, PAPSS2, PARG, PARL, PARP9, PAXX, PCCA, PCCB, PCGF5, PCMT1, PCNA, PCYOX1L, PDCD10, PDCD6, PDGFA, PDHX, PDIA5, PDK2, PDK3, PDK4, PDLIM2, PDLIM5, PDPN, PDSS1, PDXK, PEAR1, PECR, PEDS1, PEF1, PEPD, PERP, PEX14, PEX16, PEX19, PEX3, PEX7, PGAM1, PGAM5, PGAP3, PGD, PGK1, PHC2, PHKG2, PI4K2A, PIEZO1, PIGF, PIGG, PIGT, PIK3R1, PIN1, PIP4K2C, PIP4P1, PISD, PKP4, PLA2G12A, PLA2G7, PLAA, PLAC8, PLAGL2, PLEKHA7, PLEKHB2, PLEKHM1, PLEKHM2, PLIN5, PLPBP, PLPP2, PLPP3, PLS1, PLSCR2, PMEPA1, PMPCB, PNCK, PNO1, PNP, PNPLA2, PNPLA8, POLR1C, POLR1F, POLR2M, PPA2, PPBP, PPCS, PPIA, PPIB, PPIG, PPM1J, PPP1CA, PPP1CC, PPP1R15B, PPP1R18, PPP1R37, PPP1R8, PPP2CA, PPP2CB, PPP2R1A, PPP2R2A, PPP3R1, PPP6C, PPT1, PRCP, PRDX1, PRDX3, PRELID1, PREP, PRKAA2, PRKAB1, PRKAR1B, PRKCA, PRKCD, PRKCSH, PRKX, PROB1, PRPF18, PRPF38A, PRPF8, PRPS1, PRR15L, PSAP, PSMC1, PSMC6, PSMD12, PSMD13, PSMD2, PSMD3, PSMD6, PSMD8, PSMD9, PSME3, PSTPIP2, PTGES2, PTMA, PTPN1, PTPN12, PTPN4, PTPRF, PTPRK, PTTG1, PTTG1IP, PUM1, PUS10, PXK, PXN, PYM1, PYROXD1, QRICH1, QTRT2, R3HDM4, RAB11B, RAB12, RAB14, RAB18, RAB22A, RAB2A, RAB34, RAB5C, RAB5IF, RAB8B, RABAC1, RABGAP1L, RAC1, RALB, RAN, RANBP6, RAP1B, RASA3, RASD1, RASIP1, RASSF3, RB1CC1, RBBP7, RBM17, RBM3, RBM8A, RC3H1, RCHY1, RDH14, RDH16, REEP3, RELA, RELCH, REPS2, RERE, RETREG2, RFK, RFT1, RGS4, RHBDD2, RHEB, RHOB, RHOC, RIC8A, RICTOR, RIOK3, RMDN3, RNF10, RNF11, RNF114, RNF123, RNF13, RNF130, RNF145, RNF167, RNF185, RNF20, RNF220, RNF38, RNF4, RNF5, RNFT1, RNH1, RNPS1, RPAIN, RPAP3, RPF1, RPL10, RPL10A, RPL15, RPL22L1, RPL23A, RPL3, RPL3L, RPL5, RPL9, RPRD2, RPS2, RPS6KA3, RPS6KA4, RRAD, RRAGA, RRS1, RSL24D1, RTCA, RTCB, RTKN, RTL8B, RTN3, RTN4, RTP4, RWDD1, RXRA, S1PR3, SAR1A, SAR1B, SARAF, SASH1, SAT1, SAV1, SAXO4, SBK1, SBSN, SCAF11, SCAMP3, SCARB2, SCFD1, SCNN1B, SDAD1, SDHA, SDHC, SDHD, SEC13, SEC16A, SEC23IP, SEC62, SEC63, SEH1L, SELENOF, SELENOP, SELENOS, SEMA4C, SEPHS2, SERBP1, SERP1, SETD3, SF3B2, SF3B6, SFI1, SFXN1, SGK1, SGMS2, SH2D4B, SH3BGR, SH3GLB1, SH3YL1, SHISA3, SHISA5, SIAH1, SKAP2, SKIC8, SKP1, SLC11A2, SLC16A4, SLC16A7, SLC16A9, SLC17A1, SLC18A1, SLC20A1, SLC20A2, SLC22A1, SLC22A5, SLC22A6, SLC25A10, SLC25A16, SLC25A28, SLC25A3, SLC25A33, SLC25A39, SLC25A42, SLC25A44, SLC27A2, SLC2A5, SLC30A1, SLC30A2, SLC30A4, SLC30A5, SLC31A1, SLC33A1, SLC33A2, SLC35A3, SLC35E4, SLC37A4, SLC39A1, SLC39A8, SLC3A1, SLC3A2, SLC41A1, SLC41A3, SLC48A1, SLC49A4, SLC5A10, SLC5A8, SLC60A1, SLC6A19, SLC6A8, SLC71A1, SLCO3A1, SLF1, SMAD1, SMAGP, SMAP2, SMIM7, SMNDC1, SMPDL3A, SNRNP70, SNRPB, SNRPB2, SNRPC, SNX13, SNX17, SNX27, SNX7, SOD3, SOWAHB, SOX7, SP140, SP2, SP3, SPATA2, SPCS1, SPECC1, SPG21, SPHK1, SPIN1, SPINT1, SPP1, SPPL2A, SPR, SPRED1, SPRY1, SPRY4, SPRYD4, SPRYD7, SPSB1, SPX, SQLE, SQOR, SQSTM1, SRD5A2, SREBF2, SRGN, SRI, SRP19, SRSF3, SRSF5, SSH1, SSH3, SSR3, SSRP1, SSX2IP, ST13, STARD7, STRAP, STX3, STXBP3, SUB1, SUCLA2, SUCLG2, SUCO, SUDS3, SUGCT, SUMO2, SUN2, SUOX, SUSD6, SYF2, SYPL1, SYS1, SYT12, TAB2, TACO1, TALDO1, TANK, TAPBP, TASOR2, TATDN2, TAX1BP1, TAX1BP3, TBC1D14, TBC1D17, TBC1D9, TBCEL, TCF25, TDP2, TDRD7, TEC, TEKT1, TENT5A, TEX264, TFAM, TGFBR1, THOC3, THOC7, THUMPD1, TIMM17A, TIMM23, TIMM29, TIMP1, TIMP3, TINAG, TLE3, TLK2, TLNRD1, TM2D1, TM2D2, TM4SF1, TM7SF3, TM9SF1, TM9SF2, TM9SF3, TM9SF4, TMBIM6, TMCO1, TMCO4, TMED10, TMED2, TMED4, TMED6, TMEM11, TMEM127, TMEM128, TMEM140, TMEM144, TMEM161B, TMEM176B, TMEM178A, TMEM183A, TMEM184A, TMEM208, TMEM237, TMEM248, TMEM252, TMEM267, TMEM33, TMEM35A, TMEM37, TMEM59, TMEM72, TMEM86A, TMEM9, TMEM9B, TMF1, TMPRSS2, TMTC4, TMX1, TNFRSF1A, TNFRSF21, TNKS, TNS1, TOMM20, TOR1A, TOR1AIP1, TOR1AIP2, TOX4, TPD52, TPI1, TPK1, TPP1, TRAF3IP2, TRAF6, TRAFD1, TRAPPC11, TRAPPC3, TRAPPC4, TRAPPC9, TREH, TRIM23, TRIM25, TRIM56, TRIM6, TRPC1, TRPC4AP, TSC22D1, TSEN34, TSG101, TSPAN1, TSPAN3, TSPAN31, TSPAN4, TSPAN8, TSPYL1, TSSC4, TUBA1A, TUBB4B, TUBB6, TUSC3, TWF1, TXN, TXNDC12, TXNDC17, TXNIP, TXNL1, TXNRD3, U2AF1, UAP1L1, UBA52, UBALD2, UBAP1, UBB, UBE2A, UBE2B, UBE2D1, UBE2D3, UBE2E3, UBE2L6, UBE2N, UBE2Q2, UBE2S, UBE4A, UBE4B, UBIAD1, UBQLN1, UBR5, UBR7, UBTD1, UBXN7, UBXN8, UFM1, UGDH, UGT3A1, UGT3A2, UHMK1, UNC50, UQCRC2, UQCRFS1, USO1, USP15, USP24, USP25, USP32, USP38, USP43, USP5, UTP15, UXS1, VAPA, VBP1, VCP, VDAC1, VIRMA, VMA21, VPS29, VPS35, VPS36, VPS37B, VPS37C, VPS4B, VWA3A, WARS1, WASHC4, WBP11, WBP1L, WDR26, WIPI1, WLS, WSB2, WTAP, WWTR1, XAF1, XPNPEP1, XRN1, XRN2, YBX1, YIF1B, YIPF1, YIPF3, YPEL5, YRDC, YWHAQ, YWHAZ, ZBTB22, ZBTB39, ZBTB42, ZBTB43, ZBTB5, ZC3H6, ZC3H7B, ZC3HAV1, ZCCHC2, ZDHHC5, ZDHHC6, ZDHHC9, ZHX2, ZMIZ1, ZMPSTE24, ZMYND12, ZNF106, ZNRF1, ZNRF2, ZRSR2, ZWINT

Column: ADVS-9999-e76979-s002.xlsx-RNA-seq-Cuttag-PANoptosis_Gene-Unnamed_4; ADVS-13-e76979-s001.xlsx-RNA-seq-Cuttag-PANoptosis_Gene-Unnamed_4
Genes (22): AIM2, CASP1, CASP6, CASP8, CDK1, DNM1L, FADD, IFNG, MAPK1, MAPK3, MEFV, NINJ1, NLRP3, PYCARD, RIPK1, RIPK3, SAMHD1, STING1, TNF, TUG1, XIAP, ZBP1

Column: ADVS-13-e76979-s001.xlsx-RNA-seq-Cuttag-PANoptosis_Gene-RNA-seq-Cuttag-PANoptosis_Gene
Genes (1533): AAMP, AAR2, ABAT, ABCA13, ABCA3, ABCB7, ABCD3, ABHD13, ABHD14B, ABHD17C, ABHD2, ABHD3, ABI1, ABT1, ABTB2, ACAD11, ACAD9, ACADM, ACADS, ACADVL, ACAT1, ACE, ACKR3, ACO1, ACO2, ACOT9, ACP1, ACSS1, ACTL6A, ACTR10, ACTR2, ACTR3, ACVR1B, ACY3, ACYP2, ADAM9, ADAMTS4, ADAMTS6, ADAR, ADAT2, ADGRG1, ADIPOR1, ADORA2A, ADORA2B, ADPRM, ADRM1, AFTPH, AGA, AGAP1, AGPS, AHCYL1, AIG1, AKAP9, AKR1A1, AKT1, ALDH5A1, ALDH6A1, ALDH7A1, ALDOB, ALKBH5, ALYREF, AMFR, AMIGO3, AMPD3, ANGPTL4, ANGPTL6, ANGPTL8, ANKLE2, ANKRD1, ANKRD28, ANP32A, ANP32B, ANP32E, ANXA13, ANXA7, AP1AR, AP2M1, APH1A, APH1B, APOO, APOOL, AQR, ARCN1, ARF1, ARF3, ARF4, ARGLU1, ARHGAP21, ARHGAP26, ARHGEF37, ARIH2, ARL1, ARL6IP1, ARL8B, ARMC12, ARPC2, ARPC3, ARPC4, ARPC5, ARSB, AS3MT, ASAH1, ASAP2, ASB4, ASB8, ASCC1, ASPA, ASPSCR1, ASS1, ATAD1, ATF1, ATG13, ATG14, ATG2B, ATP11A, ATP1A1, ATP1B1, ATP5F1A, ATP5F1B, ATP5MC2, ATP5PB, ATP6AP1, ATP6AP2, ATP6V0A4, ATP6V0C, ATP6V0E1, ATP6V1A, ATP6V1B2, ATP6V1D, ATP6V1E1, ATP6V1H, ATRNL1, ATXN1L, AUH, AZI2, B4GALT1, BATF, BATF3, BBC3, BBX, BCAP29, BCAP31, BCCIP, BCL10, BCL2L1, BDKRB2, BET1L, BEX2, BEX3, BMP1, BNIP3L, BORCS6, BPHL, BPNT1, BPNT2, BRAP, BRD4, BRI3, BRIX1, BSDC1, BTD, BTF3L4, BTG1, BUD31, BZW1, C12orf57, C1D, C1GALT1C1, C1QTNF12, C1QTNF9, CAB39, CACUL1, CADM4, CAMK2N1, CANX, CAP2, CARD14, CASP7, CASP8AP2, CASZ1, CBR4, CBX2, CCAR2, CCDC120, CCDC25, CCDC47, CCL28, CCNC, CCND3, CCNDBP1, CCNG2, CCNK, CCNY, CCT2, CCT3, CCT5, CCT6A, CCZ1, CD151, CD164, CD300LG, CD47, CD63, CD93, CDA, CDADC1, CDC14B, CDC42, CDC42SE1, CDC42SE2, CDC50A, CDC73, CDHR2, CDK16, CDKN1A, CDKN1C, CDKN2D, CDR2, CELSR2, CEMIP2, CENPB, CENPQ, CENPV, CEP170B, CETN3, CFAP298, CFL2, CGGBP1, CGNL1, CHAMP1, CHCHD2, CHD7, CHERP, CHMP1A, CHMP3, CHMP4B, CHPF2, CHPT1, CHST11, CHST13, CIAO2A, CIAPIN1, CIC, CIDEB, CIRBP, CISD1, CISD2, CITED4, CKS2, CLCN3, CLCN5, CLDN12, CLDN2, CLIC4, CLN5, CLN6, CLPX, CLTA, CLTB, CLTRN, CLYBL, CMAS, CMPK1, CMTM6, CNBP, CNDP1, CNEP1R1, CNIH1, CNIH4, CNKSR1, CNOT11, CNOT12, COASY, COL13A1, COL5A3, COMMD2, COMMD3, COPB2, COPS5, COPS6, COPS8, COPZ1, COQ8A, COX18, COX20, COX4I2, COX5A, CPQ, CPT1A, CR1L, CREB3, CREBRF, CRLF2, CROT, CRTAM, CRTC2, CRYL1, CRYZ, CSNK1A1, CSNK1G3, CSRP1, CSTB, CT55, CTDP1, CTH, CTNND1, CTPS1, CTSB, CTSC, CTSD, CTSF, CTSH, CTXN3, CUL2, CUL3, CUL4B, CUX1, CWC15, CYB561, CYB5B, CYB5R4, CYCS, CYP4B1, CYP7B1, CYSTM1, DAB2, DACT2, DAD1, DARS1, DAZAP2, DBN1, DBR1, DCAF10, DCP2, DCUN1D5, DDA1, DDAH1, DDB1, DDI2, DDR1, DDX1, DDX24, DDX5, DDX54, DECR1, DEDD2, DEF8, DEFB1, DEGS2, DEK, DENND10, DEPP1, DEPTOR, DERA, DGKH, DHCR24, DHDDS, DHRS1, DHRS4, DHX40, DIDO1, DLAT, DLD, DNAJA1, DNAJA3, DNAJB12, DNAJB6, DNAJC13, DNAJC21, DNAJC22, DNAJC3, DPY30, DRAM2, DSTN, DTX3L, DUSP28, DYNC1H1, DYNC1I2, DYNC1LI1, DYNC2LI1, DYNLT3, E2F5, EBAG9, ECHS1, EDN1, EEF1A1, EEF2, EFCAB14, EFNA1, EGFL6, EI24, EIF1, EIF1AD, EIF1AX, EIF2A, EIF2AK1, EIF2AK2, EIF2B2, EIF2S2, EIF3B, EIF3I, EIF3M, EIF4A2, EIF4A3, EIF4B, EIF4G1, EIF4G2, EIF4H, EIF5A, EIF6, ELK4, ELOVL7, ELP5, EMB, EMC1, EMC10, EMC4, EMC6, EMC7, EMP1, ENDOG, ENO1, ENPP2, ENPP4, ENPP5, ENPP6, ENTPD5, EPB41, EPC2, EPDR1, EPOP, ERBB3, ERBIN, ERGIC1, ERH, ERLEC1, ERO1A, ESAM, ESD, ESF1, ETAA1, ETFA, ETFRF1, ETHE1, ETV6, EVA1A, EXOC6, F13B, F8A1, FAM151A, FAM151B, FAM174A, FAM32A, FAM43A, FAM53C, FAM76A, FAR1, FBP1, FBRSL1, FBXL15, FBXL3, FBXL4, FBXO22, FBXO33, FBXO38, FBXO8, FBXW2, FCF1, FCGR2B, FEM1C, FGF18, FGF21, FGFBP1, FHIP1B, FHIT, FIZ1, FJX1, FKBP11, FKBP1A, FKBP5, FLNB, FLOT1, FLOT2, FLVCR1, FMNL2, FMR1, FNDC3A, FNDC3B, FOXJ3, FOXO1, FOXO3, FRAT2, FTL, FTO, FUCA1, FUCA2, FUNDC2, FURIN, FUS, FUT8, FXYD7, FYRD1, FZD5, G6PC1, GABARAPL2, GABPB1, GAK, GALC, GALK2, GALNT1, GALNT11, GALNT18, GBE1, GBP7, GCLM, GDE1, GDI2, GET3, GFM1, GGACT, GGH, GHITM, GHR, GINM1, GIPC2, GK, GLE1, GLIPR2, GLRX5, GLUD1, GLUL, GMDS, GMPS, GNA13, GNG12, GNL3L, GNS, GOLGA5, GOLPH3, GOSR1, GPALPP1, GPC1, GPC4, GPD1L, GPM6A, GPS1, GPX1, GPX6, GRB14, GRHPR, GRINA, GRPEL1, GRPEL2, GRSF1, GSDME, GSR, GSTT2, GTF3C3, GUK1, H2AZ1, H2BC4, HACL2, HADH, HADHB, HARS1, HAT1, HAVCR1, HAX1, HDAC4, HECA, HECTD1, HELB, HERC3, HERPUD1, HERPUD2, HESX1, HIBADH, HIGD2A, HIP1R, HIPK3, HIVEP1, HMBS, HMGA1, HMGB1, HMGB2, HMGB3, HMGN1, HMGN2, HMGN5, HNRNPA2B1, HNRNPAB, HNRNPH2, HNRNPL, HNRNPM, HPCAL1, HPCAL4, HPN, HPRT1, HPS3, HS6ST1, HSD17B7, HSP90AB1, HSPA9, HSPB1, HSPBP1, HTRA1, HYAL1, IAH1, IBTK, IDH3B, IER3IP1, IFI30, IFI35, IFI44, IFITM3, IGBP1, IGF1R, IKBKB, IL13RA1, IL19, IL34, IL6ST, ILF2, ILRUN, ING3, INO80C, INPP5A, INPP5B, INSIG1, INSL3, INTS2, IPMK, IPO5, IREB2, IRF2BPL, IRF9, ISCA1, ISCU, ISG20, ITCH, ITGAV, ITGB6, ITGB8, ITM2B, ITPR1, IVNS1ABP, JAK1, JAK2, JUP, KARS1, KAT7, KCNAB3, KCNJ15, KCNQ1, KCTD12, KCTD17, KDM1A, KIF23, KL, KLF11, KLF13, KLF9, KLHL24, KRI1, L2HGDH, LACTB, LAD1, LAMP1, LAMP2, LANCL2, LAP3, LAPTM4A, LARP1B, LARP4, LCLAT1, LDHB, LDHD, LEMD3, LEPROT, LGALS8, LGMN, LGR4, LIAS, LIN52, LMAN2, LMBR1L, LMBRD2, LNPEP, LONP1, LPCAT3, LRATD2, LRIF1, LRP10, LRP11, LRP6, LRRC19, LRRC28, LRRC58, LRRC59, LRRC8A, LRRC8B, LTBR, LTV1, LY6S, LYN, LYPLA1, LYSET, LYSMD3, M6PR, MAD2L2, MAF1, MAFG, MAML1, MAMSTR, MAN2B2, MANBAL, MAP1LC3A, MAP1LC3B, MAP2K1, MAP3K1, MAP4K4, MAPK13, MAPK4, MAPKAPK2, MARCHF5, MARCHF6, MARCHF8, MARCKSL1, MARK3, MAST3, MAT2B, MAX, MB21D2, MBD1, MBD2, MBOAT1, MBOAT7, MCCC1, MCCC2, MCFD2, MCL1, MCOLN1, MCRS1, MCUR1, MDH1, ME1, MED10, MED13, MED13L, MED14, MED28, MED30, MED7, MEP1A, METAP1, METTL9, MFSD1, MGAT4B, MGRN1, MIA2, MID2, MINDY3, MINPP1, MKLN1, MKNK2, MKRN1, MLF2, MLX, MMADHC, MME, MMGT1, MMUT, MNT, MOB1B, MOCOS, MORC4, MORF4L1, MPC1, MPDU1, MPPED1, MPV17L2, MRPL3, MRPL32, MRPL37, MRPL39, MRPL4, MRPL44, MRPL9, MRPS10, MRPS12, MRPS18A, MRPS18B, MRPS23, MRPS31, MRPS34, MRPS9, MSI2, MSRA, MSRB1, MT-CO1, MT-ND1, MT-ND2, MT-ND4L, MT-ND5, MT-ND6, MTCH1, MTDH, MTFR1L, MTHFD1, MTX2, MVP, MYD88, MYH14, MYH9, MYLIP, MYO1E, MYO5B, MYO6, MYOM2, N4BP1, NAA20, NAA50, NAA80, NAB1, NACC1, NAF1, NAMPT, NAP1L1, NARS1, NAT10, NAT2, NCEH1, NCOA7, NCSTN, NDFIP1, NDFIP2, NDOR1, NDRG1, NDST1, NDST2, NDUFB6, NDUFC2, NDUFS1, NDUFS2, NDUFS3, NECAP2, NECTIN1, NECTIN4, NEDD9, NEU1, NFE2L2, NFKBIB, NFS1, NGDN, NINJ1, NIPSNAP2, NKAPD1, NMB, NMI, NOL6, NOM1, NOXO1, NPC2, NPHP3, NPLOC4, NPM1, NPTN, NQO1, NR1H2, NREP, NSMCE3, NSMCE4A, NT5DC1, NUB1, NUBPL, NUCKS1, NUDC, NUDCD2, NUP214, NUP50, NUS1, NUSAP1, OAZ1, OBP2A, OCLN, OGFR, OPA1, OPLAH, OPN3, ORMDL1, ORMDL2, OS9, OSBPL10, OSBPL9, OSER1, OSMR, OSTF1, OTUB1, P2RY2, P3H2, PAFAH1B1, PAICS, PAK1IP1, PAM, PANK3, PAPSS2, PARG, PARL, PARP9, PAXX, PCCA, PCCB, PCGF5, PCMT1, PCNA, PCYOX1L, PDCD10, PDCD6, PDGFA, PDHX, PDIA5, PDK2, PDK3, PDK4, PDLIM2, PDLIM5, PDPN, PDSS1, PDXK, PEAR1, PECR, PEDS1, PEF1, PEPD, PERP, PEX14, PEX16, PEX19, PEX3, PEX7, PGAM1, PGAM5, PGAP3, PGD, PGK1, PHC2, PHKG2, PI4K2A, PIEZO1, PIGF, PIGG, PIGT, PIK3R1, PIN1, PIP4K2C, PIP4P1, PISD, PKP4, PLA2G12A, PLA2G7, PLAA, PLAC8, PLAGL2, PLEKHA7, PLEKHB2, PLEKHM1, PLEKHM2, PLIN5, PLPBP, PLPP2, PLPP3, PLS1, PLSCR2, PMEPA1, PMPCB, PNCK, PNO1, PNP, PNPLA2, PNPLA8, POLR1C, POLR1F, POLR2M, PPA2, PPBP, PPCS, PPIA, PPIB, PPIG, PPM1J, PPP1CA, PPP1CC, PPP1R15B, PPP1R18, PPP1R37, PPP1R8, PPP2CA, PPP2CB, PPP2R1A, PPP2R2A, PPP3R1, PPP6C, PPT1, PRCP, PRDX1, PRDX3, PRELID1, PREP, PRKAA2, PRKAB1, PRKAR1B, PRKCA, PRKCD, PRKCSH, PRKX, PROB1, PRPF18, PRPF38A, PRPF8, PRPS1, PRR15L, PSAP, PSMC1, PSMC6, PSMD12, PSMD13, PSMD2, PSMD3, PSMD6, PSMD8, PSMD9, PSME3, PSTPIP2, PTGES2, PTMA, PTPN1, PTPN12, PTPN4, PTPRF, PTPRK, PTTG1, PTTG1IP, PUM1, PUS10, PXK, PXN, PYM1, PYROXD1, QRICH1, QTRT2, R3HDM4, RAB11B, RAB12, RAB14, RAB18, RAB22A, RAB2A, RAB34, RAB5C, RAB5IF, RAB8B, RABAC1, RABGAP1L, RAC1, RALB, RAN, RANBP6, RAP1B, RASA3, RASD1, RASIP1, RASSF3, RB1CC1, RBBP7, RBM17, RBM3, RBM8A, RC3H1, RCHY1, RDH14, RDH16, REEP3, RELA, RELCH, REPS2, RERE, RETREG2, RFK, RFT1, RGS4, RHBDD2, RHEB, RHOB, RHOC, RIC8A, RICTOR, RIOK3, RMDN3, RNF10, RNF11, RNF114, RNF123, RNF13, RNF130, RNF145, RNF167, RNF185, RNF20, RNF220, RNF38, RNF4, RNF5, RNFT1, RNH1, RNPS1, RPAIN, RPAP3, RPF1, RPL10, RPL10A, RPL15, RPL22L1, RPL23A, RPL3, RPL3L, RPL5, RPL9, RPRD2, RPS2, RPS6KA3, RPS6KA4, RRAD, RRAGA, RRS1, RSL24D1, RTCA, RTCB, RTKN, RTL8B, RTN3, RTN4, RTP4, RWDD1, RXRA, S1PR3, SAR1A, SAR1B, SARAF, SASH1, SAT1, SAV1, SAXO4, SBK1, SBSN, SCAF11, SCAMP3, SCARB2, SCFD1, SCNN1B, SDAD1, SDHA, SDHC, SDHD, SEC13, SEC16A, SEC23IP, SEC62, SEC63, SEH1L, SELENOF, SELENOP, SELENOS, SEMA4C, SEPHS2, SERBP1, SERP1, SETD3, SF3B2, SF3B6, SFI1, SFXN1, SGK1, SGMS2, SH2D4B, SH3BGR, SH3GLB1, SH3YL1, SHISA3, SHISA5, SIAH1, SKAP2, SKIC8, SKP1, SLC11A2, SLC16A4, SLC16A7, SLC16A9, SLC17A1, SLC18A1, SLC20A1, SLC20A2, SLC22A1, SLC22A5, SLC22A6, SLC25A10, SLC25A16, SLC25A28, SLC25A3, SLC25A33, SLC25A39, SLC25A42, SLC25A44, SLC27A2, SLC2A5, SLC30A1, SLC30A2, SLC30A4, SLC30A5, SLC31A1, SLC33A1, SLC33A2, SLC35A3, SLC35E4, SLC37A4, SLC39A1, SLC39A8, SLC3A1, SLC3A2, SLC41A1, SLC41A3, SLC48A1, SLC49A4, SLC5A10, SLC5A8, SLC60A1, SLC6A19, SLC6A8, SLC71A1, SLCO3A1, SLF1, SMAD1, SMAGP, SMAP2, SMIM7, SMNDC1, SMPDL3A, SNRNP70, SNRPB, SNRPB2, SNRPC, SNX13, SNX17, SNX27, SNX7, SOD3, SOWAHB, SOX7, SP140, SP2, SP3, SPATA2, SPCS1, SPECC1, SPG21, SPHK1, SPIN1, SPINT1, SPP1, SPPL2A, SPR, SPRED1, SPRY1, SPRY4, SPRYD4, SPRYD7, SPSB1, SPX, SQLE, SQOR, SQSTM1, SRD5A2, SREBF2, SRGN, SRI, SRP19, SRSF3, SRSF5, SSH1, SSH3, SSR3, SSRP1, SSX2IP, ST13, STARD7, STRAP, STX3, STXBP3, SUB1, SUCLA2, SUCLG2, SUCO, SUDS3, SUGCT, SUMO2, SUN2, SUOX, SUSD6, SYF2, SYPL1, SYS1, SYT12, TAB2, TACO1, TALDO1, TANK, TAPBP, TASOR2, TATDN2, TAX1BP1, TAX1BP3, TBC1D14, TBC1D17, TBC1D9, TBCEL, TCF25, TDP2, TDRD7, TEC, TEKT1, TENT5A, TEX264, TFAM, TGFBR1, THOC3, THOC7, THUMPD1, TIMM17A, TIMM23, TIMM29, TIMP1, TIMP3, TINAG, TLE3, TLK2, TLNRD1, TM2D1, TM2D2, TM4SF1, TM7SF3, TM9SF1, TM9SF2, TM9SF3, TM9SF4, TMBIM6, TMCO1, TMCO4, TMED10, TMED2, TMED4, TMED6, TMEM11, TMEM127, TMEM128, TMEM140, TMEM144, TMEM161B, TMEM176B, TMEM178A, TMEM183A, TMEM184A, TMEM208, TMEM237, TMEM248, TMEM252, TMEM267, TMEM33, TMEM35A, TMEM37, TMEM59, TMEM72, TMEM86A, TMEM9, TMEM9B, TMF1, TMPRSS2, TMTC4, TMX1, TNFRSF1A, TNFRSF21, TNKS, TNS1, TOMM20, TOR1A, TOR1AIP1, TOR1AIP2, TOX4, TPD52, TPI1, TPK1, TPP1, TRAF3IP2, TRAF6, TRAFD1, TRAPPC11, TRAPPC3, TRAPPC4, TRAPPC9, TREH, TRIM23, TRIM25, TRIM56, TRIM6, TRPC1, TRPC4AP, TSC22D1, TSEN34, TSG101, TSPAN1, TSPAN3, TSPAN31, TSPAN4, TSPAN8, TSPYL1, TSSC4, TUBA1A, TUBB4B, TUBB6, TUSC3, TWF1, TXN, TXNDC12, TXNDC17, TXNIP, TXNL1, TXNRD3, U2AF1, UAP1L1, UBA52, UBALD2, UBAP1, UBB, UBE2A, UBE2B, UBE2D1, UBE2D3, UBE2E3, UBE2L6, UBE2N, UBE2Q2, UBE2S, UBE4A, UBE4B, UBIAD1, UBQLN1, UBR5, UBR7, UBTD1, UBXN7, UBXN8, UFM1, UGDH, UGT3A1, UGT3A2, UHMK1, UNC50, UQCRC2, UQCRFS1, USO1, USP15, USP24, USP25, USP32, USP38, USP43, USP5, UTP15, UXS1, VAPA, VBP1, VCP, VDAC1, VIRMA, VMA21, VPS29, VPS35, VPS36, VPS37B, VPS37C, VPS4B, VWA3A, WARS1, WASHC4, WBP11, WBP1L, WDR26, WIPI1, WLS, WSB2, WTAP, WWTR1, XAF1, XPNPEP1, XRN1, XRN2, YBX1, YIF1B, YIPF1, YIPF3, YPEL5, YRDC, YWHAQ, YWHAZ, ZBTB22, ZBTB39, ZBTB42, ZBTB43, ZBTB5, ZC3H6, ZC3H7B, ZC3HAV1, ZCCHC2, ZDHHC5, ZDHHC6, ZDHHC9, ZHX2, ZMIZ1, ZMPSTE24, ZMYND12, ZNF106, ZNRF1, ZNRF2, ZRSR2, ZWINT
